Paper: PMC8968047
Gene lists read by software from the paper's tables and supplementary files (Rummagene). Names were converted to human gene symbols, whatever the organism studied; row order is not kept.

Column: fnmol-15-850209.nxml--Gene
Caption: from the analysis of upregulated genes, top 20 proteins (20 genes) with betweenness > 1,**4**  The 23 GBS-related genes identified by PPI network from the analysis of downregulated expressed genes from the expression profilesTP53UBCEGFRCTNNB1AKT1GRB2SF3A2ESR1EP300STAT3SRCMDM2HDAC1RAC1SP1YBX1CBLLCKCDC42CD2BP2CD2GSK3BLCP2
Genes (23): LCK, TP53, CTNNB1, ESR1, HDAC1, SP1, CBL, LCP2, GRB2, CD2BP2, CDC42, SRC, STAT3, AKT1, EGFR, CD2, RAC1, GSK3B, MDM2, UBC, YBX1, EP300, SF3A2

Column: Table_1.XLSX-MaxRel_Table-Unnamed_19
Caption: by the mRMR criteria in the mRMR Table. The two tables are provided in **Supplementary Material 1**  The MaxRel Table and the mRMR Table generated by the mRMR method. To evaluate the importance of all the genes in discriminating GBS and healthy controls from expression profiles, each gene was regarded as a feature and was ranked by only the Maximum Relevance criterion (the MaxRel Table), and by the Maximum Relevance Minimum Redundancy criterion (the mRMR Table). The smaller the index was in the mRMR Table, the more important the gene was  Click here for additional data file
Genes (691): FUNDC1, IVNS1ABP, ARMC12, HBS1L, ZNF26, P2RY6, SCNN1D, ATP8A1, ATG12, SRRM1, TADA2A, ZNF350, UBQLN1, HEG1, TCAF2, GJA1, SRBD1, BRWD3, CARD10, TMEM62, MYBL2, GABPA, SSR2, ANAPC13, NAP1L1, DDX47, CDC5L, MARK4, GOLPH3, SLC25A39, CDCA5, UGDH, FOXN2, SSX7, NIPA2, GK5, PERP, EEIG1, E2F4, RPN1, STARD3NL, GIMAP4, MIB1, TNNT2, SLC22A14, DNAJA2, RBL2, SLC35C1, MBTPS1, ARHGAP30, PPP2R5D, ZFP3, UQCRC2, CAPZA1, USP1, RPIA, POLR1A, RAC1, EWSR1, EFR3A, ZC3H14, ECE2, FPGS, CTDSPL2, IDS, USP4, ZC3HAV1, RYK, GMPS, NCBP3, ZAP70, TLNRD1, SGTB, SPDYE1, PSMA2, AMPD2, HNRNPA1L2, MIS12, CCSER2, GIMAP6, COG3, PRKCQ, ADGRE1, TRIM33, ELMO1, ACBD5, VCPIP1, ZBTB14, GAPVD1, C12orf57, CCDC186, HOMER1, CXCL5, TNNC1, CDK5RAP2, SLA2, GBP5, CLDN22, SPOCK2, ATP8B3, C2CD4C, LANCL1, ATP6V0E1, CSF1, COX17, MADD, TOR1AIP1, CLPS, MSH6, NAA35, HNRNPD, ZMYND11, SLC9A6, CEP350, RIN3, TACO1, MTCH1, FMN1, SSBP4, ATP5F1A, EBPL, KLRB1, CD3E, RBM12, RALA, STPG3, CCAR1, NCBP1, RPL27, MDH2, HGD, FDXACB1, PPP1R11, ZNF622, TOE1, DDX17, C15orf61, IL12RB1, NLK, H3C3, KIF22, CD48, DROSHA, HACD4, CEACAM1, SYTL3, RNASE3, RSPH3, SERGEF, SEC24A, FAM120A, ASL, CALML5, IKZF2, TBC1D4, CFAP97, SELENOW, SOX13, CHRM4, SLC38A12, SPTY2D1, HINT2, MAP2K7, EPC2, IKBKG, CASP10, ATG4A, RNASEH1, N4BP2L1, RNF7, L2HGDH, POLR2L, SSNA1, NF2, CELF3, KANSL2, PPA1, TCF7, DDX19A, NKIRAS2, VASP, OSCAR, DGKZ, REST, FAM107B, HK1, RUFY2, IL18R1, HLA-F, PFDN5, SNRPD2, BAIAP3, SERPINA1, PPP1R2, MAPRE2, RDH13, MPC1, MLLT3, PNO1, RUNX1, ADAM12, OR2A12, LAMTOR4, SOS2, RNF213, NECTIN1, POFUT4, OGDH, CHCHD3, ESCO1, ISG20L2, TAP1, KLHL15, EPB41, FBXO31, KRTAP10-3, GSTP1, SP140L, UBOX5, COX15, NAP1L4, APOL4, TAGAP, ESRRA, DDOST, PIGK, PRRC1, EIF3M, PTPMT1, XAF1, RNF113B, PARP9, SENP2, SHISA5, PPP4R3B, TBCA, USP39, SMCHD1, BIRC6, GPR108, STRIP1, BEX4, RAB8A, ACIN1, PSMC3, ARFGAP2, PSMB8, TGM7, ATP6V1E1, NR1H2, PTPN13, BROX, ATPSCKMT, VPS8, MARVELD1, RAB11B, MYO1E, SMC5, AFG2B, GNS, PARP3, RASSF3, ITK, SDHD, PLEKHA2, THAP12, AKR1E2, TSEN54, ODAD1, SEPHS1, PSME1, DDX19B, GUSB, CLASP2, ENY2, ZBTB33, RTRAF, LAMTOR3, LCOR, THRAP3, ACTR3, SEPSECS, TMED5, BMAL1, IL10RA, VWCE, VAMP2, NEUROG1, TNFRSF6B, ABCA2, SOCS1, FAM178B, AAGAB, OAS1, XYLT1, OBSCN, MSRA, RPS15A, ELF2, DTNBP1, LTN1, RANGRF, FNBP1, MS4A2, TRIM26, RPS11, CHMP4A, CTAGE15, UBA6, HSH2D, FYB1, DIMT1, MED15, ENTPD5, ERVFRD-1, LLPH, CD244, COQ10B, SH3KBP1, WAPL, FLYWCH2, ERO1A, TOP1, PLEKHO2, RASA3, ALDH4A1, RFFL, SNRPD3, AKIRIN1, RPS6KL1, RPA4, NCK1, AASDH, CDC42BPB, RPL17, TRMT10C, DOK1, HSPA4, MAP3K7, ITPK1, ELP3, IER5, RALGDS, FERRY3, ZER1, DEK, PMF1, DHRS13, CIMIP1, KIF5B, SRI, CDC14A, DPY19L2, SNX27, TXK, ENTPD6, XXYLT1, TBC1D7, MYBBP1A, ZNF207, SLC19A2, G3BP1, ANAPC15, GABRB3, CDK6, FNDC9, ERGIC3, LPGAT1, RIPK1, THOC5, DCXR, ATF1, SHOC2, B2M, PRXL2C, AP2A1, RUNX2, RB1CC1, DNAJC1, TLE4, CAST, BAZ1A, SOX4, PTMA, FRYL, UBP1, METTL23, TNIK, SEC22B, MAP3K4, CNPPD1, TMEM45B, SLC25A25, FYN, TM9SF2, ZNF618, TSTD1, RBMX, STAU1, NR3C1, SPRED3, NHERF1, PIGB, GFI1, DTX3L, ZBTB6, CNPY3, ZBTB2, KIF2A, CLASP1, PGRMC2, CYTH4, GGT1, TTC27, ILDR1, CORO7, SETBP1, NAPB, CCNK, CCDC12, DTD1, MVP, MYH10, CDR2, YRDC, YTHDF2, TRAPPC13, TAMALIN, PPP2R5A, VAMP5, TUBA1B, KLK6, ZDHHC4, ZNF24, MR1, CASP5, VPS26A, ITCH, ZNF74, CD209, ACSL5, ARHGEF19, SLC31A1, SLC35A3, TAF1L, BZW1, SLC35F2, NEK9, RRP1, ABCD3, SMARCA5, PHC3, SVIP, DIP2B, CUL1, BAHD1, TES, CACNA2D4, TRIM56, ATP6V0E2, TP53AIP1, PRR5, CLIC5, GMEB1, OSBP, VDR, TSC1, SPTAN1, SNRPD1, PSMD4, PSMC5, ATP5PO, PI4K2B, GLUD1, TSHZ1, ERAP1, GOLGA4, GNAI3, SLC25A46, RNF38, BIN1, STAT4, TAF7, NMT2, DCAF1, ERI1, ARK2N, LKAAEAR1, NIPAL2, NDE1, DERL2, B4GALT3, SHFL, SNURF, FGF18, C6orf136, TM9SF3, SREBF1, ATP2A2, UBALD2, HERPUD2, EXOC6B, LSM14A, C9orf153, AUP1, AGO4, UXT, P4HA2, NGDN, SLC35F5, TP73, MYOF, EME1, ALDOA, SLC25A40, ERCC4, SKP1, RBSN, TESPA1, RNF220, TSPAN14, C4orf36, CTU2, FHIP2A, STK38, UBE2V2, DHX8, LRP8, MRFAP1, MEF2A, SLC35A4, PRPF31, ELFN1, LNPK, XRCC6, MYL12B, INPP4A, PRKCB, FER, RSL1D1, ARPC4, FBXO7, XRN1, FGFRL1, UTP18, RHOU, HIPK2, ZDHHC20, GNGT2, SUCLG1, PRPF6, SACM1L, HCST, ATXN1, RGS12, CIAPIN1, SERINC1, UBE2F, MXRA8, NSMCE1, CNOT12, CRYBB3, GSPT2, RPL22, ZNF728, CNGB1, MAPKAP1, APH1A, NSMF, UTP4, BCL9L, ATP5MC3, ZBTB44, CACUL1, SPIRE1, EXOC3L1, PRKCH, PLSCR3, STK24, SRP14, ENOPH1, AKIRIN2, PPIB, KLRC1, RNF166, AMOTL1, TAP2, KANSL1, ARID3B, SLC35D1, MED26, CUX2, SEMA4F, CHMP5, CWF19L1, RAPGEF6, CYP11A1, MAPKAPK3, ST3GAL5, NAE1, SPOP, NRAS, ZCCHC4, ELAC1, PSMB1, COPS9, SCAF11, CALM2, SVBP, KLF12, ESYT2, EVL, EIF4EBP2, MYD88, PTPN22, C1QL2, XPO6, MILR1, AIFM2, ATOX1, TENT4A, MROH2A, ELOC, ERCC3, RPS27L, GPN1, RIMKLB, MPZL2, PPP2R1A, C19orf47, CAPRIN1, TP53RK, HERC6, S100A12, MCM7, ADAR, ARMC7, TPMT, ELL, IL32, PARP11, ITGAV, MVB12B, SH3D19, HSD17B10, PLXNA4, ZNF329, VWA1, PSMD11, ARID4B, DUSP28, N4BP2, KLRK1, SLC30A7, USP25, SNRPC, USP47, ASNSD1, SPICE1, ICE1, RPS14, SNF8, SAXO6, TBC1D15, SUSD1, ADD1, SFT2D2, P4HB, PDP1, STAMBPL1, SPATA21, TBCK, AXIN2, NBAS, ELMO2, C1QTNF1, STAG2, FPR3, SZRD1, C21orf91, SUZ12, RBM10, ACOX2, FGFR1OP2, SASH3, GDPD5, RNF187, DEFB1, ISCU, AMH, RBM3
